Paper: PMC4841706
Gene lists read by software from the paper's tables and supplementary files (Rummagene). Names were converted to human gene symbols, whatever the organism studied; row order is not kept.

Column: v1.xml-Table_1-Transcription_factor
Genes (19): AR DMP1 FOXM1 FOXO1 FOXP3 GATA4 ID2 MYC MYOD1 NEUROG2 NRF1 RUNX1 RUNX2 RUNX3 SMAD3 SP1 STAT3 UBTF VDR
